Paper: PMC11588665 (part 3 of 3)
Source: Rummagene, which extracts columns of genes from supplementary tables. Genes are given as human symbols even where the study used another organism, and not in the table's order.

Column: 41590_2024_2018_MOESM2_ESM.xlsx-Supplementary_Table_3-Unnamed_164
Genes (30): GINS2, POLR1F, TIMM10, NME2, GPATCH4, POLE3, EXOSC4, MYC, SRM, NCS1, RRP15, STRAP, CHCHD2, DDX21, YBX1, DCTPP1, ADSL, IMPDH2, NHP2, NOP2, NME1, ACTG1, NPM3, HSP90AB1, AIMP2, GNL3, EBNA1BP2, NOP16, RRS1, TMSB10

Column: 41590_2024_2018_MOESM2_ESM.xlsx-Supplementary_Table_3-Unnamed_165
Genes (30): GTSE1, PIF1, CDCA2, PRR11, TOP2A, CENPE, HMMR, CDCA3, KPNA2, CCNB1, CKS2, UBE2C, ASPM, CENPF, KIF2C, TROAP, DLGAP5, BUB1, SACK1D, TPX2, CDC20, CCNB2, NEK2, PLK1, KIF20A, PSRC1, AURKA, KIF14, NUF2, HJURP

Column: 41590_2024_2018_MOESM2_ESM.xlsx-Supplementary_Table_3-Unnamed_166
Genes (30): FASLG, SELL, IKZF3, PRF1, GZMA, NKG7, ZAP70, GIMAP7, ATP8A1, CD27, TBC1D10C, CD8A, SPOCK2, MATK, KLRG1, GIMAP5, KLRK1, GZMK, FYN, CCL5, GIMAP4, COTL1, CD96, LSP1, SPN, CD3E, LCK, THEMIS, PTPN6, ITM2A

Column: 41590_2024_2018_MOESM2_ESM.xlsx-Supplementary_Table_3-Unnamed_167
Genes (29): TSPOAP1, RYR2, IRF7, TMEM106A, HAPLN3, IRF1, COL16A1, ARMC12, IFI44L, UHRF2, AIM2, SATB1, H2AC6, ITGB8, PTP4A3, TRAF1, FES, SAMD9L, TRIM22, TNFRSF25, MICA, ICAM4, CES4A, ITPR2, VWA5B1, IFIT3, UQCRHL, TNFRSF18, S100A13

Column: 41590_2024_2018_MOESM2_ESM.xlsx-Supplementary_Table_3-Unnamed_168
Genes (30): PALLD, FURIN, IRS1, ADAMTS17, IL1R1, SPP1, PIM2, STC1, CD274, KIAA0825, KCNK13, WHRN, RUBCNL, LINGO1, AKT1S1, IL4I1, RASD1, MAMLD1, CACNA1D, SOCS3, SOX2, RYBP, SLAMF1, IRF4, GRAMD1B, TNFRSF4, LRG1, ADRA1A, ARID5A, IL6R

Column: 41590_2024_2018_MOESM2_ESM.xlsx-Supplementary_Table_3-Unnamed_169
Genes (30): SULF1, PRRX1, MMP1, SPARC, HTRA1, POSTN, AEBP1, EMILIN1, COL6A1, SERPINF1, MME, COL1A1, COL6A2, EFEMP1, PDGFRB, COL3A1, COL5A2, MMP2, PDPN, LAMB1, FN1, BGN, COL15A1, FBLN1, LUM, COL1A2, DCN, NNMT, FSTL1, PDGFRA

Column: 41590_2024_2018_MOESM2_ESM.xlsx-Supplementary_Table_3-Unnamed_170
Genes (30): TMEM176B, CYBB, CXCL10, C2, SLCO2B1, MAFB, F13A1, LGMN, LYZ, MS4A6A, PLAU, FCER1G, CTSS, MRC1, FCGRT, STAB1, PLTP, CCL18, FOLR2, C1QC, C1QA, DAB2, CD163, CD209, MS4A4A, RNASE1, C1QB, CD14, CCL13, FCGR3A

Column: 41590_2024_2018_MOESM2_ESM.xlsx-Supplementary_Table_3-Unnamed_171
Genes (30): ESCO2, H4C3, H3C8, TK1, E2F7, SPC25, POLQ, CDCA5, MYBL2, H2BC3, EXO1, KIF15, RAD54L, ZWINT, NCAPG, H1-3, H2BC9, DIAPH3, ASF1B, MELK, H1-2, FANCI, MND1, RRM2, ESPL1, FOXM1, SPC24, PKMYT1, E2F2, H2AC8

Column: 41590_2024_2018_MOESM2_ESM.xlsx-Supplementary_Table_3-Unnamed_172
Genes (30): DUSP5, CCL5, CIITA, RASA3, IFIT1, TNFRSF18, MCTP2, CD8A, MAF, FUT7, GBP4, PDE3B, IFNG, IL2RA, SELL, GZMK, IFI44L, GZMB, GNLY, CD28, IRF4, CADM1, ZBTB32, IL10, TNFRSF9, RCAN2, SETBP1, NELL2, CD274, CRTAM

Column: 41590_2024_2018_MOESM2_ESM.xlsx-Supplementary_Table_3-Unnamed_173
Genes (30): TM4SF1, KRT16, S100A9, CRCT1, KRT6A, SBSN, CD93, S100A16, LTF, CDH5, LAMA5, PLVAP, FXYD3, KRT5, APP, DSG3, DMKN, CNFN, DSC3, TRIM29, ITGB4, VWA1, KRT14, SERPINB2, CDH3, TACSTD2, JUP, DSC2, DSP, S100A8

Column: 41590_2024_2018_MOESM2_ESM.xlsx-Supplementary_Table_3-Unnamed_174
Genes (30): INF2, WDR76, FANCA, MCM6, CPNE7, MCM3, E2F1, DTL, GINS2, SLBP, POLD3, CDC6, GINS4, UNG, MCM5, BRCA1, SLC29A1, MCM4, CDC45, DONSON, CCNE2, UHRF1, MCM2, TMEM97, STRIP2, DYNC2I2, MCM7, HELLS, UBTF, JAG2

Column: 41590_2024_2018_MOESM2_ESM.xlsx-Supplementary_Table_3-Unnamed_175
Genes (30): HSPA1A, ATF3, NAMPT, HSPH1, G0S2, PER1, NR4A2, HSP90AA1, RGS2, SQSTM1, CXCL8, HSPA1B, EGR3, HILPDA, DUSP1, TNFAIP3, SLC2A3, SERPINE1, DNAJB1, NR4A1, ZFAND2A, PTGS2, VEGFA, PFKFB3, BNIP3L, PPP1R15A, PLIN2, FOS, TSC22D3, JUN

Column: 41590_2024_2018_MOESM2_ESM.xlsx-Supplementary_Table_3-Unnamed_176
Genes (30): DEPDC1, AURKA, NUF2, KIF20A, SACK1D, CCNB1, ASPM, KIF14, CENPA, CDCA8, DLGAP5, CDC20, PRR11, CCNB2, BUB1, KNSTRN, TOP2A, TPX2, GPSM2, KIF23, PSRC1, PLK1, SMTN, CENPE, CENPF, TROAP, NEK2, PIF1, HMMR, SAPCD2

Column: 41590_2024_2018_MOESM2_ESM.xlsx-Supplementary_Table_3-Unnamed_177
Genes (30): COL1A1, SERPINF1, SPARC, COL6A1, C1S, DCN, NNMT, COL4A2, COL6A3, BGN, COL4A1, CCDC80, FSTL1, C1R, COL1A2, FN1, IGFBP7, C3, LUM, COL5A2, COL6A2, ABI3BP, COL3A1, CCL19, THY1, TNC, COL5A1, FBLN2, AEBP1, MMP2

Column: 41590_2024_2018_MOESM2_ESM.xlsx-Supplementary_Table_3-Unnamed_178
Genes (30): CST3, ENPP2, FOLR2, MPEG1, SELENOP, SPI1, MMP9, CSF2RA, MS4A6A, COLEC12, SLCO2B1, C1QC, RNASE1, PLTP, MAFB, CYBB, LGMN, CD4, C1QB, F13A1, CD163, CD209, CCL18, CD14, STAB1, FCGRT, C1QA, CSF1R, LYZ, HMOX1

Column: 41590_2024_2018_MOESM2_ESM.xlsx-Supplementary_Table_3-Unnamed_179
Genes (30): VIM, CFL1, RHOA, MIF, UBA52, MT2A, NME1, ISG15, HSP90AB1, PFDN2, NDUFA2, YWHAZ, NME2, SH3BGRL3, PFN1, LGALS1, SNRPB, CALM3, TMSB10, LDHB, S100A4, ACTG1, TMSB4X, NHP2, S100A6, ACTB, CHCHD2, EEF2, UBE2L6, PSME1

Column: 41590_2024_2018_MOESM2_ESM.xlsx-Supplementary_Table_3-Unnamed_180
Genes (30): FCGBP, FDXR, KDM5B, PIK3IP1, TRIM22, CEACAM1, ZFP36L2, ZNF683, FCMR, KDM7A, SAMD9L, PHYKPL, ABCG1, JAML, PIM2, MTURN, TMPRSS11E, NCOR2, WNT10A, TMEM71, ZMAT3, TNFRSF10B, ERN1, AK1, BCL2L11, XAF1, SIRAL2, CARNS1, IL7R, SATB1

Column: 41590_2024_2018_MOESM2_ESM.xlsx-Supplementary_Table_3-Unnamed_181
Genes (29): SRM, CT45A5, MIF, RAN, COTL1, ISOC2, FAM162A, LSM5, UBE2F, NAA38, SNRPE, DYNLL1, HSPB1, BOLA3, ATP5MC1, FABP5, RPS26, RANBP1, JPT1, GAPDH, CIAO2A, PSME2, TPI1, SLIRP, NME1, ATP5MC3, MRPL17, PGAM1, ADISSP

Column: 41590_2024_2018_MOESM2_ESM.xlsx-Supplementary_Table_3-Unnamed_182
Genes (30): TOB1, ZFP36, BCL3, CCR4, TUBB2A, PTGER4, AQP3, TMPRSS3, ATP1B1, DUSP1, TWIST1, BTG1, KIR3DL2, IL7R, RNF32, CEBPD, CCNH, ANXA1, CD8A, CXCR4, S100P, RASD1, GNA15, KLF6, GZMK, CITED2, RNF157, IL10, SOX4, JUNB

Column: 41590_2024_2018_MOESM2_ESM.xlsx-Supplementary_Table_3-Unnamed_183
Genes (30): SEL1L, MIA3, KIT, ILDR2, SOST, P4HA1, SLC39A6, CALR, MACF1, PDIA6, NPTN, SLC4A7, LNPEP, HSP90B1, KIDINS220, F2R, APLP2, P4HA2, ITGA1, LBR, M6PR, TOR1AIP1, LMTK2, SLC5A3, VPS13C, PECAM1, RNF19A, SYTL2, PTPRC, CANX

Column: 41590_2024_2018_MOESM2_ESM.xlsx-Supplementary_Table_3-Unnamed_184
Genes (30): CHEK1, FEN1, MCM2, ORC6, UHRF1, CLSPN, CENPU, MCM7, CHAF1A, MCM3, PCLAF, CDCA7, CDC45, GINS2, TEDC2, TYMS, E2F1, PCNA, BRCA1, CDC6, RMI2, TK1, HELLS, MCM5, CDT1, DHFR, MCM4, DUT, TIMELESS, UNG

Column: 41590_2024_2018_MOESM2_ESM.xlsx-Supplementary_Table_3-Unnamed_185
Genes (30): ASPM, KIF2C, CDCA8, STMN1, GTSE1, AURKB, MKI67, CENPF, CENPA, BIRC5, TROAP, CENPE, CDC20, CKS1B, PRR11, NUSAP1, SPC24, CDKN3, CDCA3, TPX2, TOP2A, CENPM, HMGB2, PLK1, CCNA2, CCNB1, FOXM1, SAPCD2, UBE2C, RRM2

Column: 41590_2024_2018_MOESM2_ESM.xlsx-Supplementary_Table_3-Unnamed_186
Genes (28): ZNF710, HOPX, GPR35, MSX1, ZYX, TGIF1, SLC4A2, AVPI1, STK11IP, NTRK1, FCMR, MB, GAS7, DYSF, TNFRSF4, RGS2, CD300C, BCL2A1, MYL9, LITAF, BIK, CREM, RGCC, NME6, GZMB, HES4, CYTL1, TNFRSF18

Column: 41590_2024_2018_MOESM2_ESM.xlsx-Supplementary_Table_3-Unnamed_187
Genes (27): RAMP1, HPCAL1, RGS16, MAN1C1, PNCK, CLEC7A, SATB1, PID1, FYB1, S100A13, SLC24A3, CD163L1, IRF4, APOC2, OPRK1, EVA1A, H2BC12, IL13, CLEC3B, LIMS2, SVOPL, SPINK2, VSTM2L, CXXC5, LDLRAD4, HS3ST3B1, SOST

Column: 41590_2024_2018_MOESM2_ESM.xlsx-Supplementary_Table_3-Unnamed_188
Genes (23): RGS2, FOSB, IER2, EPS8, RGS1, FOS, IER5, SERTAD1, RSPO4, HIC1, GEM, FNDC3B, EGR1, RGCC, NR4A1, TBC1D32, MAP1B, ID1, ID3, MYLIP, ATF3, IER5L, LMNA

Column: 41590_2024_2018_MOESM2_ESM.xlsx-Supplementary_Table_3-Unnamed_189
Genes (29): CDK6, BCL2A1, CCDC86, PRDX1, IL2RA, LAIR2, PUM3, CCL22, C1QBP, NPM3, TNFRSF18, EBNA1BP2, PPA1, IFRD2, FABP5, F12, MRTO4, TESC, NME1, TOMM40, BCL2L1, VDR, PPP1R14B, DCTPP1, SRM, EEF1A2, NOP16, HIVEP3, LTA

Column: 41590_2024_2018_MOESM2_ESM.xlsx-Supplementary_Table_3-Unnamed_190
Genes (29): HSPA1A, IER2, HSPA1B, GADD45B, PPP1R15A, NFKBIA, CD69, MYLIP, HSP90AA1, RGS1, ATF3, SAT1, DNAJB1, TRIM8, RGS16, TAGAP, DUSP1, FOS, ZFP36L1, FOSB, JUN, DDIT3, NR4A1, UPP1, ZFP36, BTG2, TUBA1A, NFKBIZ, KLF6

Column: 41590_2024_2018_MOESM2_ESM.xlsx-Supplementary_Table_3-Unnamed_191
Genes (29): GPA33, AREG, MYH9, SELL, ATXN1L, MTHFR, FLCN, GPR155, GPR15, GPR171, SNX18, LRRC32, RORC, MACF1, PLEC, CD55, LLGL2, CES2, TMEM181, CD86, B3GALNT2, TAMALIN, OSM, PFKFB3, PKP3, SLC12A7, PDP1, MX1, POFUT2

Column: 41590_2024_2018_MOESM2_ESM.xlsx-Supplementary_Table_3-Unnamed_192
Genes (30): LCP1, PTPRC, HSP90B1, SYT4, PDIA6, TFRC, CCR8, B3GNT2, SPEN, SEL1L, PRG4, SLC4A7, SLC39A6, PDIA4, SOAT1, SMC1A, ANTXR2, LBR, GOLGB1, CD200R1, HSPA5, LY75, MACF1, CANX, PRKDC, SLC5A3, VPS13C, CCR4, LIMA1, IQGAP1

Column: 41590_2024_2018_MOESM2_ESM.xlsx-Supplementary_Table_3-Unnamed_193
Genes (30): NUF2, HMGB2, ASPM, RRM2, CDC20, BIRC5, CENPE, CENPF, TROAP, ANLN, CENPA, H3C2, MKI67, PRR11, TOP2A, NUSAP1, GTSE1, TPX2, CDK1, CDKN3, PLK1, PKMYT1, CCNB1, CCNB2, CKS1B, CDCA8, CCNA2, UBE2C, SGO1, CDCA3

Column: 41590_2024_2018_MOESM2_ESM.xlsx-Supplementary_Table_3-Unnamed_194
Genes (28): KLF4, RPS3, RPL27, RPL41, RPL36, RPL23A, RPS8, RPL36A, TMA7, ATP5F1E, RPL35, FOS, RPS9, RPS29, RPLP1, TMSB10, CRIP1, TMSB4X, RPS19, RPS16, RPS18, RPL8, RPL12, RPL37A, RPLP2, RPL13, RPS6, RPL38

Column: 41590_2024_2018_MOESM2_ESM.xlsx-Supplementary_Table_3-Unnamed_195
Genes (30): PCNA, TYMS, IMPA2, CLSPN, TMEM106C, DHFR, MT3, MCM5, RFC4, NUDT1, GINS2, UHRF1, DYNC2I2, CDT1, RFC2, MCM3, DUT, CHAF1A, TK1, MCM2, RNASEH2A, CHEK1, HELLS, CDC45, PCLAF, CENPH, FEN1, MCM4, PXMP2, MCM7

Column: 41590_2024_2018_MOESM2_ESM.xlsx-Supplementary_Table_3-Unnamed_196
Genes (30): CRIP2, ZCRB1, ARID5A, MRPS18C, RPS17, ITGB1BP1, BLOC1S1, SRP9, C12orf75, ELOC, UQCRH, POMP, ARL6IP4, PSMB8, PFDN4, TIMM8B, NDUFA7, MZT2A, ATP5ME, NDUFC1, DBI, ISG15, COX7B, FKBP1A, NDUFB3, RBX1, SUMO3, DCTN3, PSMB9, RHOC

Column: 41590_2024_2018_MOESM2_ESM.xlsx-Supplementary_Table_3-Unnamed_197
Genes (29): RPL39, RPS29, RPS13, RPS7, KLRB1, RPL29, RPL32, RPS2, RPL3, RPL18A, RPS28, RPS21, RPS4X, RPS15A, RPL37, RPL36A, RPL19, RPS3A, RPS3, RPL11, RPL15, RPL12, RPL13, RPS8, RPS19, RPS12, RPS18, RPS14, RPLP1

Column: 41590_2024_2018_MOESM2_ESM.xlsx-Supplementary_Table_3-Unnamed_198
Genes (22): RGS1, ARHGAP25, RNF125, PRR12, AAMDC, FFAR3, ETFBKMT, ZNF331, DUSP1, DCLRE1B, GLUL, SNTA1, MYBL1, PYHIN1, CAPN12, ZNF787, CCDC184, CDK2AP2, FAM43A, CITED2, AKR1B1, CCDC191

Column: 41590_2024_2018_MOESM2_ESM.xlsx-Supplementary_Table_3-Unnamed_199
Genes (28): LAT2, IER5L, ZDBF2, TNF, IL19, FAM227B, CST7, PCDHGB5, ADGRG1, MAP3K6, EIF1AY, MT3, TEX30, IGFBP4, VANGL1, TYW3, SEPTIN5, BNIP3, CXCR6, CD9, ZG16B, C1orf21, FMC1, SLC7A10, CEBPA, ATF3, FUT7, CACYBP

Column: 41590_2024_2018_MOESM2_ESM.xlsx-Supplementary_Table_3-Unnamed_200
Genes (29): SORBS3, FOS, ITGB7, NEDD4, CD69, HPGDS, CLU, LRRN3, ZFP36, SCG2, IFITM1, ANKRD28, P4HA2, RNF138, PPP1R15A, ANXA1, H2AB1, HEBP2, TERF2, LONRF1, S100A6, TCF7, MYADM, IER2, SEMA4A, HHLA2, CYB5A, VIM, FOSB

Column: 41590_2024_2018_MOESM2_ESM.xlsx-Supplementary_Table_3-Unnamed_201
Genes (27): TUBB, CAD, ZWINT, SSRP1, MCM2, BATF3, SCARB1, TESC, RBL1, RMI2, E2F1, MRPL17, CAVIN3, MRPS26, FXN, HELLS, CCDC85B, CDK2, PCNA, CHCHD10, ANTKMT, CDT1, ADISSP, LAIR2, MYB, CXCL13, ADTRP

Column: 41590_2024_2018_MOESM2_ESM.xlsx-Supplementary_Table_3-Unnamed_202
Genes (29): DIRAS3, RRP1, CHKA, PTP4A3, LYAR, TRAF4, KCNK1, CDK6, ADO, FARSB, NINJ1, HMBS, HIVEP3, EEF1A2, F5, TNFRSF9, IMP4, PPA1, IL2RA, NOP14, DDX21, BCL2L1, TSPAN5, MYC, PUS7, TNFRSF18, TNFRSF4, NOP16, HILPDA

Column: 41590_2024_2018_MOESM2_ESM.xlsx-Supplementary_Table_3-Unnamed_203
Genes (30): AK1, CREM, EGR1, KDM6B, REL, PTCHD1, PLN, CD40LG, ARL5B, TP53INP1, NAB2, EGR2, NR4A2, IRF4, NR4A3, EGR3, PLK3, CEMIP2, CCL20, BIRC3, INPP5F, GEM, NAMPT, TNFSF14, NFKBID, SERPINB9, NR4A1, VSIR, PTPN22, PLEKHG2

Column: 41590_2024_2018_MOESM2_ESM.xlsx-Supplementary_Table_3-Unnamed_204
Genes (29): CARD16, ZNF331, ADGRB2, CST7, HILPDA, CATSPER1, CGA, PRSS56, ENO2, PTPRR, BEX3, PLAC8, CD68, CFHR1, APOC2, MAP7D2, NPW, BIN1, IGFBP2, AREG, NINJ1, ECEL1, CAMK1, NOL3, AK4, TMEM45A, HMGB3, ADSS1, GNLY

Column: 41590_2024_2018_MOESM2_ESM.xlsx-Supplementary_Table_3-Unnamed_205
Genes (30): ITM2A, TUBA4A, LSR, RAB27B, TIPARP, SCG2, GNAI1, AQP3, AHNAK, ABTB1, EEIG1, CHGB, MAFF, FXYD7, VSTM2L, LTB, PLIN2, VIM, ARL4C, CD69, MACF1, CDKN1A, GABARAPL1, ANXA1, TENT5C, FOSB, PLAAT3, TNFRSF1A, DDIT4, SAMHD1

Column: 41590_2024_2018_MOESM2_ESM.xlsx-Supplementary_Table_3-Unnamed_206
Genes (30): CYSLTR1, COL6A1, GJA1, CCR7, ATP1B1, FAT1, LAMC1, DST, MAN1A1, SDC4, SERPINH1, ABL2, LTBP1, PTGS2, HSPA5, HSP90AA1, FKBP4, TMEM45A, NFKBIZ, HSPD1, EFNB2, IL33R, MORC4, CLIC4, HSPH1, CLIC2, CHN1, GOLIM4, MARCKS, COL6A2

Column: 41590_2024_2018_MOESM2_ESM.xlsx-Supplementary_Table_3-Unnamed_207
Genes (29): EIF4A1, CCT5, PSMG4, IFRD2, PNO1, PRELID1, MLST8, EIF1AY, PSMA3, YBX1, WDR18, MYC, ATIC, PPA1, DCTPP1, TIMM13, FKBP11, C12orf75, TOMM22, CORO1B, NPM1, TKT, CCT7, C1QBP, RPP40, NOP16, ZNRD2, SRM, EBNA1BP2

Column: 41590_2024_2018_MOESM2_ESM.xlsx-Supplementary_Table_3-Unnamed_208
Genes (30): ZNF331, GPR171, PDCD4, RGS12, VCAM1, COL1A1, AREG, SYTL3, TNFRSF9, CARD16, SLC6A13, CD79A, ID2, APOC2, CGA, CRTAM, APOD, MYO7A, NELL2, SYNGR2, CDC42BPB, ADAM33, FLT1, IL2RB, PRKCE, ENTPD1, PMEPA1, TOB1, XCL2, XCL1

Column: 41590_2024_2018_MOESM2_ESM.xlsx-Supplementary_Table_3-Unnamed_209
Genes (30): TPX2, DIAPH3, MKI67, UBE2C, FOXM1, DLGAP5, PLK1, CENPA, KIF4A, CCNB2, ARHGAP11A, GTSE1, CEP55, KIF20A, PRC1, AURKB, HMGB2, CENPF, HMMR, CCNB1, CDCA3, ASPM, NUSAP1, TOP2A, DEPDC1B, NUF2, CDKN3, BIRC5, CCNA2, CKS1B

Column: 41590_2024_2018_MOESM2_ESM.xlsx-Supplementary_Table_3-Unnamed_210
Genes (30): UQCC2, TPM2, ATP5MK, CST3, UCK2, CYB5A, MT2A, NEURL1, GAL, C8G, CCDC28B, SLIRP, NAA10, CDC42EP1, FHL2, CCL1, CAMK2N1, SMS, PRDX2, EBI3, PDCD5, PFDN2, CT45A5, GSTP1, TMSB4X, INAVA, MB, CHCHD10, RRP15, GHRL

Column: 41590_2024_2018_MOESM2_ESM.xlsx-Supplementary_Table_3-Unnamed_211
Genes (20): GADD45G, SGK1, SAT1, ATF3, UBE2S, EGR3, DNAJB1, EGR2, JUN, HSPA1B, FOSB, CD69, KLF2, CITED2, RHOB, HSPA1A, TNF, EGR1, FOS, DUSP1

Column: 41590_2024_2018_MOESM2_ESM.xlsx-Supplementary_Table_3-Unnamed_212
Genes (30): NCF1, BCL11A, CNN2, FYB1, TRAPPC6A, TNFSF8, MMP9, SLA, H2AC6, ADA, SMIM24, NINJ2, HPGD, CD27, RASGRP2, BIK, TCEA3, IL10, P2RY8, C14orf132, PKIG, AIF1, TASL, NMB, CLDN5, LTB, CD2, LGALS9, HOPX, MTCL3

Column: 41590_2024_2018_MOESM2_ESM.xlsx-Supplementary_Table_3-Unnamed_213
Genes (30): GINS2, TYMS, MCM10, CENPM, CDC45, E2F1, CDT1, PCLAF, RRM2, HELLS, ASF1B, CCNE1, UNG, CCNE2, MYBL2, ORC6, RAD51AP1, ZWINT, PCNA, MCM7, DYNC2I2, PAQR4, UHRF1, DTL, MCM2, PKMYT1, CDC6, TK1, FEN1, CENPU

Column: 41590_2024_2018_MOESM2_ESM.xlsx-Supplementary_Table_3-Unnamed_214
Genes (26): BLTP3B, MLST8, TDRD3, CEP68, LRRIQ3, GK5, ST6GALNAC1, LRRC42, NLN, FARP2, AJM1, GRAPL, ITPR1, CAPN15, EHBP1, LYRM2, PARD6A, PRKAB2, NUP88, POM121, MCM10, MCM8, DCUN1D2, BTAF1, GTF2H3, ZNF142

Column: 41590_2024_2018_MOESM2_ESM.xlsx-Supplementary_Table_3-Unnamed_215
Genes (27): LDOC1, LAMTOR1, PTPN18, LYSET, ACOX1, MRPS33, CKS1B, COA8, CD79A, KIR3DL1, DGUOK, SPCS2, SNUPN, FBXO30, CCDC74B, SRI, ZNF701, FAM221A, ADISSP, CD48, NSMCE1, ALG8, TOX2, PSMB9, ACTN1, GSDME, IFITM2

Column: 41590_2024_2018_MOESM2_ESM.xlsx-Supplementary_Table_3-Unnamed_216
Genes (27): AHI1, ZCCHC2, PRKD3, ZEB2, AAAS, CCNG1, PTPN11, CDC5L, GPR18, FARSB, TRIM52, MAP3K8, HOPX, LAGE3, NEURL4, DDX59, ADM5, SGPP2, DMD, YBEY, SH3BP1, ZNF274, SUGP2, ZFP91, MAP7D3, CBX2, TCF4

Column: 41590_2024_2018_MOESM2_ESM.xlsx-Supplementary_Table_3-Unnamed_217
Genes (29): TCF19, BTG3, BRI3BP, CEP89, DCLRE1B, TK1, BIRC5, SORD, MKI67, CD70, RRM2, ZNF367, RFC2, PKMYT1, THOP1, CCNA2, CXCL13, TYMS, NPB, CCNB1, PIMREG, CHAF1A, CENPU, MND1, AIFM1, CDT1, UHRF1, DTL, PCLAF

Column: 41590_2024_2018_MOESM2_ESM.xlsx-Supplementary_Table_3-Unnamed_218
Genes (28): GTF2IRD1, RAB3GAP2, RPP40, NUDT1, C12orf76, H2AJ, FAM43A, MAPDA, TUBA1C, NPC2, ATR, GDI2, PLPBP, MYADM, NAB2, SCFD2, BZW2, NAT10, ZNF518B, ATP1B1, TMEM39A, ZDHHC12, UPP1, STARD7, FAHD1, STAB1, COPS3, S1PR3

Column: 41590_2024_2018_MOESM2_ESM.xlsx-Supplementary_Table_3-Unnamed_219
Genes (26): NIBAN3, BMP2K, TULP4, CUL7, ZNF140, PHF11, RAB32, SERINC5, R3HCC1L, MRPL17, ZNF44, LARS2, TRIM52, ZBTB7A, HSPA13, XPO6, MLH1, SLC15A4, LRRCC1, ADAMTS17, CBX7, PHF5A, GMCL1, INTS2, TSPAN2, MRPL1

Column: 41590_2024_2018_MOESM2_ESM.xlsx-Supplementary_Table_3-Unnamed_220
Genes (25): PABPC1L, TXNRD1, FHL3, KLHL2, CLU, LDB2, PRDX6, MRPL32, CCDC6, ZNF586, PARP8, IFI6, ZNF518A, UAP1, NPAT, RHOG, MAGT1, DDB2, VCF1, CCPG1, CPVL, ZNF764, UBL4A, SARDH, STOM

Column: 41590_2024_2018_MOESM2_ESM.xlsx-Supplementary_Table_3-Unnamed_221
Genes (30): BRIX1, LAP3, BCL2L1, BNIP3, MTA2, ZNF317, ATIC, EEF1A2, MED10, KIF26B, ALG9, SSBP4, MTRF1L, TNFRSF18, CAV1, TSEN2, TNFRSF4, MT1G, SF3B6, ASS1, BBS2, STK40, PPAN, NRN1, RABEPK, PRDX4, FAM174C, GCSH, GPATCH3, TSLIG3B

Column: 41590_2024_2018_MOESM2_ESM.xlsx-Supplementary_Table_3-Unnamed_222
Genes (30): SDC4, PPAT, PDE1B, TSHZ1, GPALPP1, TENT4A, INTS13, PTP4A3, REL, C7orf25, KLF7, CPM, PRR7, GPRIN3, TAOK2, ARAP1, JARID2, MTHFD1, UROS, POLR3K, CRTAM, RRAGB, DCLRE1C, MPDU1, MAFK, TRMT10C, AGO2, IL2, DYRK1A, PDXK

Column: 41590_2024_2018_MOESM2_ESM.xlsx-Supplementary_Table_3-Unnamed_223
Genes (25): DNAJB12, ARID5B, OSR2, SESN2, CITED2, TBC1D1, TUBB2A, DHCR24, CST7, NUDT3, NUDT19, TIPARP, PITHD1, MTFP1, CLK3, AFAP1, SAE1, POU2F1, AGK, POLR3F, TMEM191B, SLC25A25, TP53I13, NBPF9, BICDL1

Column: 41590_2024_2018_MOESM2_ESM.xlsx-Supplementary_Table_3-Unnamed_224
Genes (28): ZFP36L1, EGR1, HSPA1A, FOS, CSF2, XCL1, TNF, RGS16, IL13, CD69, TNFSF9, IL22, H2AC19, NR4A1, ZFP36, PPP1R15A, RGS2, KLF6, HSPA1B, TAGAP, DUSP1, IFNG, EGR2, RGS1, GADD45B, DNAJB1, NFKBIA, IL10

Column: 41590_2024_2018_MOESM2_ESM.xlsx-Supplementary_Table_3-Unnamed_225
Genes (29): ELL2, CD55, ZFP36L2, DUSP10, FOSL2, PLIN2, NFE2L2, PFKFB3, NFKBID, INSIG1, TENT5C, PRMT9, GPR65, REL, SNAPC1, CSRNP1, NAMPT, CDKN1A, NINJ1, ZNF331, TIPARP, IRF4, TRAF4, NR4A3, NEK1, CREM, JMY, PPP1R10, VCAM1

Column: 41590_2024_2018_MOESM2_ESM.xlsx-Supplementary_Table_3-Unnamed_226
Genes (30): MCM4, DTL, CDT1, MCM2, ZWINT, CENPU, RECQL4, CDKN3, GGH, MCM5, CLSPN, BRCA2, MND1, MCM7, E2F1, UHRF1, TCF19, UBE2T, DHFR, SLC19A1, RAD51AP1, TIMELESS, CDK1, TYMS, STMN1, PCLAF, PCNA, TK1, NCAPG2, CDC6

Column: 41590_2024_2018_MOESM2_ESM.xlsx-Supplementary_Table_3-Unnamed_227
Genes (28): UCP2, UXS1, NRM, POU2F2, DENND2D, PYCARD, SRD5A3, ALKBH7, ISOC2, ACAT2, DPH6, TOX2, ACTG1, SASH3, WDR77, CCR10, MVK, TMEM192, NRROS, GBP1, NDFIP2, SIT1, KGD4, VAMP5, NME4, ACTB, EBP, GSTM4

Column: 41590_2024_2018_MOESM2_ESM.xlsx-Supplementary_Table_3-Unnamed_228
Genes (29): RAB11FIP1, ADGRE5, TNFRSF1B, NIBAN2, NFKBIZ, GZMB, NFKBID, BHLHE40, LTA, NFKBIA, ORAI2, PIM3, LIF, NINJ1, SLC7A5, CAMTA2, CCND2, ATF3, BIRC3, CHAC1, COL5A2, CDK6, MAP3K8, LDLR, ARSB, SPRY2, ICAM1, CD70, CSRNP1

Column: 41590_2024_2018_MOESM2_ESM.xlsx-Supplementary_Table_3-Unnamed_229
Genes (30): KLHDC7B, XAF1, TRIM22, ISG15, MX2, IFIT3, IFI44L, MX1, IRF7, CARS1, USP18, IGFLR1, SAMD9L, SLC18A2, IFI35, OTOF, TXNIP, PIK3IP1, IFI6, OAS3, EIF2AK2, BMF, OAS1, STAT1, LY6E, OAS2, H2AC19, H2AC6, HELZ2, RSAD2

Column: 41590_2024_2018_MOESM2_ESM.xlsx-Supplementary_Table_3-Unnamed_230
Genes (30): MKI67, TOP2A, FOXM1, CDK1, KIF15, TACC3, ANLN, RRM2, APOBEC3B, CCNA2, CENPF, CDKN3, NUF2, TROAP, CDCA3, SPAG5, CENPE, CDCA8, NUSAP1, UBE2C, CCNB2, BIRC5, CKAP2L, PLK1, GTSE1, ASPM, KIF2C, TPX2, CCNB1, AURKB

Column: 41590_2024_2018_MOESM2_ESM.xlsx-Supplementary_Table_3-Unnamed_231
Genes (30): GPR65, DLL1, JMJD6, FOSL2, PNPLA8, CREM, PTGER4, MAFF, DNAJB9, CD55, TENT5C, FBXO32, NR4A2, AURKA, VPS37B, NFE2L2, ZFP36L2, PFKFB3, PDE4B, RNF139, B3GNT7, FAM177A1, CASS4, TNFSF9, YPEL5, CXCR4, AREG, NR4A3, METRNL, RANBP2

Column: 41590_2024_2018_MOESM2_ESM.xlsx-Supplementary_Table_3-Unnamed_232
Genes (28): DDIT3, CD69, NEU1, JUND, FOSB, ANXA1, MYADM, ZFP36, CITED2, KLF6, EGR1, DNAJA1, JUNB, SGK1, DUSP1, JUN, PPP1R15A, RGS1, IER2, DNAJB1, BTG2, RHOB, NR4A1, FOS, TSC22D3, TUBA1A, SERTAD1, KLF2

Column: 41590_2024_2018_MOESM2_ESM.xlsx-Supplementary_Table_3-Unnamed_233
Genes (29): S100A6, RHOA, NCR3, NME1, IFITM1, FOLR2, CISH, IFRD2, ACTG1, CFL1, RNF32, C1QBP, C12orf75, ABRACL, ACTB, KRT86, SDF2L1, LGALS1, PRDX1, CORO1B, SDHAF3, MYL9, ACTG2, MRPL15, PFN1, NKG7, ANXA2, MRPL52, S100A4

Column: 41590_2024_2018_MOESM2_ESM.xlsx-Supplementary_Table_3-Unnamed_234
Genes (29): IGFBP2, IKZF4, RGS16, BCL2L1, CRTAM, TSPAN17, EPHB3, COL6A3, TMEM91, IL13, NPW, C20orf204, TNFRSF4, TNFRSF9, SEMA4A, ZBED2, COL6A1, MYO7A, CSF2, PROC, TNFRSF8, TRAF1, PKM, CST6, CSF1, SOX4, BCL2L11, NTRK1, RASD2

Column: 41590_2024_2018_MOESM2_ESM.xlsx-Supplementary_Table_3-Unnamed_235
Genes (30): GINS2, FEN1, TYMS, CDC45, MCM2, HELLS, PCNA, UHRF1, RAD51, CLSPN, DUT, MCM7, CENPH, CDC6, MCM4, PCLAF, MCM3, TK1, CDT1, MCM5, E2F1, DTL, ZWINT, DHFR, WDR76, BRCA1, TCF19, CENPU, DYNC2I2, TIMELESS

Column: 41590_2024_2018_MOESM2_ESM.xlsx-Supplementary_Table_3-Unnamed_236
Genes (27): PDLIM4, G0S2, CCL20, ETV7, LRG1, KCNN4, SNX9, TNFRSF18, IL13, TIMP1, IL4I1, NINJ1, GNA15, GNLY, TESC, PTP4A3, NMB, TNFRSF4, BACC1, GEM, CKLF, LAIR2, CAMK1, ACTB, RELB, PFN1, NTRK2

Column: 41590_2024_2018_MOESM2_ESM.xlsx-Supplementary_Table_3-Unnamed_237
Genes (29): GZMK, LAG3, CCL5, GZMH, FOXP3, HLA-DQB1, HLA-DRA, CD8A, CASP1, GZMB, RHOH, CD7, PRDX2, RUNX3, CD27, SAMD3, ABI3, GZMA, NKG7, PDE4B, CCL4, PRF1, GRAP2, HLA-DPB1, CRTAM, NINJ2, HLA-DMB, GPX7, CCL4L2

Column: 41590_2024_2018_MOESM2_ESM.xlsx-Supplementary_Table_3-Unnamed_238
Genes (28): TXNDC17, RYR2, POLR2H, FABP5, IFRD2, IPO13, AIM2, NOP16, AP4E1, EBNA1BP2, POLD2, TFB2M, BYSL, UBAC1, BZW2, NME1, ENO1, COPRS, TNIP3, MKI67, SLC38A5, BCAT1, BATF3, PIGU, PAICS, LYAR, CEP55, SRM

Column: 41590_2024_2018_MOESM2_ESM.xlsx-Supplementary_Table_3-Unnamed_239
Genes (30): GATA3, CCR7, LYAR, GMPS, GAMT, TGFBR3, NDC1, CCR6, IL7R, WARS1, ING2, PCSK1N, TTBK1, SPINT2, HSPE1, CYCS, ILF2, EOLA1, CES2, CCT2, LETM2, PTHLH, KIR3DL2, FXYD7, ICAM2, MYADM, LSM4, DHCR7, TUBA1C, IRF1

Column: 41590_2024_2018_MOESM2_ESM.xlsx-Supplementary_Table_3-Unnamed_240
Genes (27): NSMCE1, GRHPR, ATP5PB, PSMD6, SUPT4H1, RHOC, DUSP23, PSMA5, SERPINB1, MT1F, AKR1A1, MRPS2, CAPG, ANXA5, NDUFV2, NDUFB10, MRPL20, GSTM1, MT1E, MRPL24, UQCC3, ANKRD35, MRPL11, MRPS15, MDH2, SNRPE, DBNL

Column: 41590_2024_2018_MOESM2_ESM.xlsx-Supplementary_Table_3-Unnamed_241
Genes (25): ATF3, TAGAP, DNAJB1, HSPA1B, NR4A1, PPP1R15A, DUSP1, SDR42E2, HSPA1A, TUBA1A, ID2, FOS, TNF, RGS2, BTG2, H2AC19, ID3, EGR2, JUN, FOSB, EGR1, KLF6, GADD45G, CD69, GADD45B

Column: 41590_2024_2018_MOESM2_ESM.xlsx-Supplementary_Table_3-Unnamed_242
Genes (30): EVC2, HAUS1, PBXIP1, LMNB1, RPRD1B, TGFBI, TRIM25, ARL4D, DNAJC13, YLPM1, INPP5D, CCDC146, CD2AP, EPB41, ABR, THEMIS, APP, PDIA4, PRG4, UBL3, DNASE1, WBP1L, IL7R, SYNE1, NR4A3, AHNAK, ERAP2, SCAMP1, PFKFB3, BROX
